Paper: PMC10202939
Gene lists read by software from the paper's tables and supplementary files (Rummagene). Names were converted to human gene symbols, whatever the organism studied; row order is not kept.

Column: 41467_2023_38292_MOESM9_ESM.xlsx-Fig_3-Unnamed_0
Genes (7): DDR2, ITGA2, ITGA10, ITGB1, ITGA1, ITGA11, DDR1
